Paper: PMC2808710
Source: Rummagene, which extracts columns of genes from supplementary tables. Genes are given as human symbols even where the study used another organism, and not in the table's order.

Column: 1471-2105-10-432-S1.XLSX-ECE_list-upstream_gene
Caption: In the current 44-vertebrate whole-genome alignment, our algorithm produces **1**  Additional file 1EC40_100_80. A spreadsheet showing each EC(40, 100, 0.8) element's human genome coordinates, its length, percent identity, number of conserved species, names of missing species, name of the human gene in which it resides (if appropriate), names of and distances to the two nearest neighboring genes, and overlap with previously identified conserved elements [1,4,6]  Click here for file
Genes (86): ADCK1 ADCYAP1R1 AGBL4 AKT3 ANKEF1 ARB2A ARHGAP15 ATG4C ATP5MC3 BARHL2 C10orf71 C15orf61 CDCA7 CDK12 DACH1 DCP1A DLX1 DLX6 DMAC1 DMRT1 DPH6 EYA2 FANCL FSHR GK2 GLRB GLUD2 GPD2 GRIA4 GSX1 HRH4 IER3IP1 IL20RB INSC IRX3 KCNJ3 KCTD3 KLHL14 KYNU LMO1 LMO4 LNPK LRP12 MAB21L2 MCTP2 MDFIC MEIS2 MGMT MITF MKI67 MMS22L MPDZ MYT1L NEUROD6 NPM3 OBI1 OXGR1 PAQR3 PAQR9 PARVA PAX6 PBLD PBX3 PCMTD1 PELI2 PEX14 PLCL2 PLPP5 POU4F2 PPP1R3A PRUNE2 QTMAN RALGAPA2 RBM6 RUFY1 SALL1 SHOX2 SOX21 SOX5 SPATA16 STK3 SYNJ1 TBC1D5 TSHZ3 URI1 ZFP64

Column: 1471-2105-10-432-S1.XLSX-ECE_list-within_gene
Genes (60): ADGRB3 ARHGAP15 BCL11A CACNA1D CASZ1 CCDC178 CDIN1 DACH1 EBF3 ELAVL4 FAM204A FOXP1 FOXP2 GRIA2 GRIA3 GRIA4 HNRNPH1 HNRNPH3 KIAA0825 KIZ LMO4 LRBA LRMDA MAP2K5 MBNL2 MEIS2 MGMT NFIB NLGN1 NRXN1 NRXN3 NSD3 OGA OSR2 PAXBP1 POLA1 PTPRD QTMAN RBM5 RSRC1 SNAP25 SOX5 SOX6 ST18 TBC1D5 TCF12 TCF7L2 TEAD1 TMEM260 TSHZ2 TSHZ3 U2SURP USH2A ZBTB18 ZEB2 ZFHX4 ZFPM2 ZMYND8 ZNF521 ZNF536

Column: 1471-2105-10-432-S1.XLSX-ECE_list-downstream_gene
Genes (95): ABCC4 ALKAL1 ARX ASB3 ASXL3 BCL11A BCL11B C11orf58 CHDH CHST2 CIROZ DIO2 DLX2 DLX5 DLX6 DMRT3 DMRTA2 DRGX EBF3 EIF4E3 EIPR1 EVX2 FOXB2 FOXD3 FOXP1 FOXP2 GALNT5 GLRX3 HABP2 IRX1 IRX5 ITPRID1 KCNIP2 KCNMA1 KIAA0825 LETM2 LMBRD1 LNPK MDFIC MGMT MKKS MLF1 MSANTD4 MVB12B MZT1 NAA11 NAALADL2 NEUROD2 NEUROD6 NR2F2 NR4A2 NRXN3 OTX2 OXR1 PAPOLG PAXBP1 PDX1 PEX2 PKN2 POU3F2 PRLHR QTMAN RAP2A RASSF10 RBM26 RCN1 RPS3A RUFY2 SATB1 SEMA3F SHOX2 SKOR1 SMAD2 SOX14 SP3 SP4 SS18 STK33 TFEC THOC2 TMCO5A TOX3 TTC29 TYRP1 USH2A VPS13B XRN2 ZBTB18 ZDHHC21 ZEB2 ZFPM2 ZNF217 ZNF507 ZNF536 ZNF644
